Gene lists read by software from the paper's tables and supplementary files (Rummagene). Names were converted to human gene symbols, whatever the organism studied; row order is not kept.

Genes (493): ABCA4, ABLIM1, ABTB1, ACKR3, ADAM22, ADAM33, ADAMTS10, ADAMTSL1, ADAMTSL2, ADAR, ADCY2, ADCY5, ADCY9, ADGRB1, ADGRB2, ADGRF3, ADGRL1, ADNP, AGAP3, ALDH1L1, ALG13, ALS2, ANGPTL4, ANKRD10, ANKRD54, ANKRD6, APBA2, AR, ARHGEF19, ARHGEF26, ARSL, ARX, ASB2, ATP6V0A4, BAHCC1, BAIAP3, BANP, BBS10, BBS9, BCAN, BCHE, BCORL1, BMF, BMPER, BOC, C1QTNF1, C1QTNF4, CABLES1, CABP5, CACHD1, CACNA1G, CADPS, CALHM2, CAMK2A, CAPS2, CARMIL1, CBFA2T3, CC2D2A, CCDC141, CCDC77, CCDC8, CCL25, CCN5, CDH16, CDK15, CEL, CELSR2, CEP131, CEP164, CEP250, CES2, CFAP70, CHD3, CHST14, CILK1, CIT, CIZ1, CLCN1, CLHC1, CLTCL1, CNNM3, CNTFR, CNTN1, COL16A1, COL27A1, COL4A5, COL8A2, COLEC11, COQ8A, CORO2B, COX6A2, CPED1, CPN1, CPXM2, CRISPLD2, CROCC, CRY2, CXCL12, CYP17A1, DACT2, DDR1, DDX17, DHX38, DHX58, DIPK1B, DLG2, DNAH10, DNAH5, DNMBP, DPH7, DRP2, DTX2, DTX3L, ECM2, EEF2K, EFS, EGF, EGFLAM, EHF, EHMT2, EIF4ENIF1, EMILIN1, ENGASE, ENO4, ENOX1, ENPP6, EPB41L2, EPC1, EPHB3, ERBB2, ESR1, EVC2, EZH2, FAIM2, FAM111A, FAM178B, FAM180A, FAM193A, FAM234B, FAM78B, FANCC, FBN3, FBXO10, FBXO21, FBXO42, FBXW4, FEZ1, FHL1, FIGNL1, FIZ1, FMO5, FOXH1, FOXO4, FREM2, FRMPD4, FSD1, GAD1, GALNT10, GAS1, GASK1A, GATA4, GATA5, GATA6, GATAD1, GCKR, GCN1, GDF10, GK5, GLI2, GLIS1, GLP1R, GLYAT, GNA12, GPNMB, GREB1, GREB1L, GRIN2D, GRIP2, GTPBP3, GZF1, H6PD, HLF, HOOK2, HRC, HTR3A, HTRA3, HYKK, IFI44, IFI44L, IFIT2, IFITM10, IGDCC4, IKZF2, IKZF4, INCENP, INSYN2B, IQCE, IRF2BP1, IRF2BP2, IRS1, ITGB5, JADE2, JCAD, KANK2, KANK4, KANSL1L, KAZN, KCNJ5, KCNQ3, KCP, KCTD1, KDM4B, KIAA1614, KIAA1755, KIF7, KIRREL1, KLF11, KLF15, KLHL13, KLHL36, KLKB1, LAMA2, LAMB2, LAMC3, LARS2, LCT, LDB1, LGALS3BP, LGALSL, LGR4, LHFPL6, LNX2, LRFN2, LRIG3, LRP5, LTBP4, LY6G6C, MAGEF1, MAGI1, MAMDC2, MAML3, MAPDA, MDFI, MEPCE, MGAT4C, MIB2, MMP2, MPIG6B, MPP2, MSL1, MX1, MX2, MXRA8, MZF1, NAP1L3, NAPB, NCOA1, NEO1, NFIX, NIBAN1, NISCH, NLGN3, NPR2, NPRL3, NPTX1, NR1D2, NR3C1, NR3C2, NRG2, NRXN2, NYNRIN, OAS3, OASL, OCLN, ODAD1, OLFML1, OPHN1, OSBPL10, OSR1, OSR2, OVGP1, P2RX3, PALM3, PAMR1, PAOX, PAQR8, PARP14, PATJ, PATZ1, PBX3, PCDH18, PCED1B, PCMTD2, PCSK6, PDE4A, PDGFD, PDGFRA, PDGFRL, PER2, PER3, PGAP1, PHF8, PHKA2, PHYHD1, PIAS4, PIK3R1, PKNOX2, PLB1, PLCL2, PLEKHG3, PLIN5, PLP1, PLS1, PLXNB2, POT1, POU6F1, PRELP, PRKAA2, PRMT2IP, PROSER2, PRR12, PSD, PSD2, PTGDS, PTGFRN, PTH1R, PTK7, PTPDC1, PTPN21, PTPRN2, PTPRQ, PTPRS, QSOX2, RAB30, RAB6B, RAD9B, RADIL, RANGAP1, RARG, RASD2, RASGRP2, RBFOX3, RFX8, RGMA, RGMB, RGS6, RHOU, RHOXF1, RIC3, RIMS2, RMND5A, RNASE4, RNASEL, RNF20, RNF213, RNF216, ROR2, RPRD2, RSAD2, RTP4, RXFP1, S100PBP, SALL2, SAMD1, SAP130, SARDH, SARM1, SART3, SCARA5, SCARF2, SEC16B, SEC31B, SELENOP, SEMA4C, SEMA6C, SERP2, SETMAR, SF1, SFMBT2, SFRP1, SGCB, SH2B1, SH3YL1, SHD, SIDT1, SIMC1, SKI, SLC1A3, SLC27A1, SLC2A4, SLC30A3, SLC34A2, SLC40A1, SLC43A1, SLC45A3, SLC60A1, SLITRK2, SMO, SMOC2, SMTNL2, SNTB1, SPOCK2, SPON1, SPTAN1, SRRM3, SSC5D, ST3GAL2, STARD6, SULF2, SULT1E1, SUSD2, SYCP3, SYNE1, SYNPO2, SYT9, TAF4, TBCEL, TBX2, TCAP, TCF21, TCF7L2, TEF, TENT4A, TENT5B, THAP8, THBS2, THBS3, THRA, TIGD5, TLN2, TLR5, TMEM119, TMEM130, TMEM232, TMEM236, TMEM255B, TMEM267, TMEM82, TMEM94, TNRC18, TRANK1, TRERF1, TRIM22, TRIM25, TRIM29, TRIM46, TRIM65, TRIML1, TSHR, TTC34, TTYH2, TYK2, UBE2O, UNC5A, USH1C, USP19, USP21, VIL1, VLDLR, WDFY4, WDR91, WNK2, WNT9A, XAF1, XG, YLPM1, ZBTB16, ZFP64, ZFYVE28, ZNF140, ZNF180, ZNF23, ZNF275, ZNF311, ZNF331, ZNF34, ZNF395, ZNF48, ZNF483, ZNF496, ZNF501, ZNF503, ZNF554, ZNF575, ZNF592, ZNF621, ZNF630, ZNF646, ZNF777, ZNF821, ZNF827, ZSCAN23, ZSCAN26
Column: 12864_2017_4084_MOESM1_ESM.xlsx-1_UPREGULATED-Unnamed_1
Caption: perform RNA-Seq data read-alignment [27]. As for the reference genome, the Ensembl genome build CanFam3.**1**  List of DEG found in the contrast “luteal regression over luteolysis”. All genes detected with p < 0.01 passed the FDR < 0.1 selection (adjusted p-values). (XLSX 141 kb)

Genes (450): ABLIM1, ABTB1, ADAM22, ADAM33, ADAMTSL1, ADAR, ADCY2, ADCY9, ADGRB1, ADGRB2, ADGRF3, ADGRL1, ADNP, AGAP3, ALDH1L1, ALG13, ALS2, ANGPTL4, ANKRD10, ANKRD54, ANKRD6, APBA2, ARHGEF19, ARHGEF26, ASB2, ATP6V0A4, BAHCC1, BAIAP3, BANP, BBS10, BBS9, BCHE, BCORL1, BMF, BMPER, BOC, C1QTNF1, C1QTNF4, CABLES1, CABP5, CACHD1, CACNA1G, CADPS, CALHM2, CAMK2A, CAPS2, CARMIL1, CBFA2T3, CC2D2A, CCDC141, CCDC77, CCDC8, CDH16, CDK15, CEL, CELSR2, CEP131, CEP164, CEP250, CES2, CFAP70, CHD3, CHST14, CILK1, CIT, CIZ1, CLHC1, CLTCL1, CNNM3, CNTN1, COL16A1, COL27A1, COL8A2, COLEC11, COQ8A, CORO2B, COX6A2, CPED1, CPN1, CPXM2, CRISPLD2, CROCC, CRY2, CYP17A1, DACT2, DDR1, DDX17, DHX38, DHX58, DIPK1B, DLG2, DNAH10, DNAH5, DNMBP, DPH7, DRP2, DTX2, DTX3L, ECM2, EEF2K, EFS, EGFLAM, EHF, EHMT2, EIF4ENIF1, EMILIN1, ENGASE, ENO4, ENOX1, ENPP6, EPB41L2, EPC1, EPHB3, ESR1, EVC2, EZH2, FAIM2, FAM111A, FAM178B, FAM180A, FAM193A, FAM234B, FAM78B, FANCC, FBN3, FBXO10, FBXO21, FBXO42, FBXW4, FEZ1, FHL1, FIGNL1, FIZ1, FMO5, FOXH1, FOXO4, FREM2, FRMPD4, FSD1, GALNT10, GAS1, GASK1A, GATA5, GATA6, GATAD1, GCN1, GDF10, GK5, GLI2, GLIS1, GLP1R, GLYAT, GNA12, GPNMB, GREB1, GREB1L, GRIN2D, GRIP2, GTPBP3, GZF1, H6PD, HLF, HOOK2, HRC, HTR3A, HTRA3, HYKK, IFI44, IFI44L, IFIT2, IFITM10, IGDCC4, IKZF2, IKZF4, INCENP, INSYN2B, IQCE, IRF2BP1, IRF2BP2, IRS1, ITGB5, JADE2, JCAD, KANK2, KANK4, KANSL1L, KAZN, KCNJ5, KCNQ3, KCP, KCTD1, KDM4B, KIAA1614, KIAA1755, KIF7, KIRREL1, KLF11, KLF15, KLHL13, KLHL36, LAMB2, LAMC3, LARS2, LCT, LDB1, LGALS3BP, LGALSL, LGR4, LHFPL6, LNX2, LRFN2, LRIG3, LTBP4, LY6G6C, MAGEF1, MAGI1, MAMDC2, MAML3, MAPDA, MDFI, MEPCE, MGAT4C, MIB2, MMP2, MPIG6B, MPP2, MSL1, MXRA8, MZF1, NAP1L3, NAPB, NCOA1, NEO1, NFIX, NIBAN1, NISCH, NLGN3, NPR2, NPRL3, NPTX1, NR1D2, NR3C1, NR3C2, NRG2, NRXN2, NYNRIN, ODAD1, OLFML1, OPHN1, OSBPL10, OSR1, OSR2, OVGP1, PALM3, PAMR1, PAOX, PAQR8, PARP14, PATJ, PATZ1, PBX3, PCDH18, PCED1B, PCMTD2, PCSK6, PDE4A, PDGFD, PDGFRA, PDGFRL, PER2, PER3, PGAP1, PHF8, PHKA2, PHYHD1, PIAS4, PIK3R1, PKNOX2, PLB1, PLCL2, PLEKHG3, PLIN5, PLP1, PLS1, PLXNB2, POT1, POU6F1, PRELP, PRKAA2, PRMT2IP, PROSER2, PRR12, PSD, PSD2, PTGFRN, PTK7, PTPDC1, PTPN21, PTPRN2, PTPRQ, PTPRS, QSOX2, RAB30, RAB6B, RAD9B, RADIL, RANGAP1, RARG, RASD2, RASGRP2, RBFOX3, RFX8, RGMA, RGMB, RGS6, RHOU, RHOXF1, RIC3, RIMS2, RMND5A, RNF20, RNF213, RNF216, ROR2, RPRD2, RSAD2, RTP4, RXFP1, S100PBP, SALL2, SAMD1, SAP130, SARDH, SARM1, SART3, SCARA5, SCARF2, SEC16B, SEC31B, SELENOP, SEMA4C, SEMA6C, SERP2, SFMBT2, SFRP1, SH2B1, SH3YL1, SHD, SIDT1, SIMC1, SKI, SLC27A1, SLC30A3, SLC34A2, SLC40A1, SLC43A1, SLC45A3, SLC60A1, SLITRK2, SMO, SMTNL2, SNTB1, SPOCK2, SPON1, SPTAN1, SRRM3, SSC5D, ST3GAL2, STARD6, SULT1E1, SUSD2, SYCP3, SYNE1, SYNPO2, SYT9, TAF4, TBCEL, TBX2, TCF21, TCF7L2, TEF, TENT4A, TENT5B, THAP8, THBS3, THRA, TIGD5, TLN2, TLR5, TMEM119, TMEM130, TMEM232, TMEM236, TMEM255B, TMEM267, TMEM82, TMEM94, TNRC18, TRANK1, TRERF1, TRIM22, TRIM25, TRIM29, TRIM46, TRIM65, TRIML1, TSHR, TTC34, TTYH2, TYK2, UBE2O, UNC5A, USH1C, USP19, USP21, VIL1, WDFY4, WDR91, WNK2, WNT9A, XAF1, XG, YLPM1, ZBTB16, ZFP64, ZFYVE28, ZNF140, ZNF180, ZNF23, ZNF275, ZNF311, ZNF331, ZNF34, ZNF395, ZNF48, ZNF483, ZNF496, ZNF501, ZNF503, ZNF554, ZNF575, ZNF592, ZNF621, ZNF630, ZNF646, ZNF777, ZNF821, ZNF827, ZSCAN23, ZSCAN26
Column: 12864_2017_4084_MOESM1_ESM.xlsx-1_UPREGULATED-Unnamed_3

Genes (928): A4GALT, ABHD1, ABHD2, ABHD8, ABI3, ABRACL, ABT1, ACER2, ACER3, ACKR1, ACKR2, ACOT12, ACSL3, ACSL4, ACSL5, ACTA1, ACTC1, ACTG1, ACTR1A, ADA, ADAM15, ADAM8, ADAMTS1, ADAMTS5, ADAMTS9, ADCY4, ADGRE1, ADGRE3, ADGRL4, ADIPOR1, ADM5, ADORA2A, ADORA3, ADRA2A, ADRM1, AFP, AGFG1, AGPAT5, AGR2, AHI1, AHR, AIF1, ALOX5AP, ALYREF, ANKRD1, ANKRD22, ANKRD34A, ANKRD46, ANKRD66, ANO2, ANOS1, ANXA2, ANXA5, AOPEP, AP1B1, APBB1IP, APLP1, APOLD1, APOOL, AQP6, AQP9, AREG, ARHGAP1, ARHGDIA, ARHGDIB, ARHGEF3, ARL15, ARMC6, ARMCX5, ARPC1B, ARPC2, ARPC3, ARPC5, ARPC5L, ASB9, ASCC2, ASNSD1, ASPHD1, ATG4D, ATOX1, ATP13A4, ATP1A1, ATP1B3, ATP5PF, ATP6V0B, ATP6V0C, ATP6V0D2, ATP6V1B2, ATP6V1C1, ATP8B1, B3GNT2, BABAM2, BACH1, BAG1, BAIAP2L1, BAK1, BATF3, BAZ1A, BCL11A, BCL2A1, BDKRB2, BICDL1, BIK, BLOC1S6, BLTP3B, BTG3, BTK, BZW1, BZW2, C10orf90, C11orf87, C1orf162, C1orf21, C3orf52, C5AR1, C5AR2, C8G, CA12, CA2, CA4, CADM3, CALM2, CALML6, CAMK2D, CAPG, CAPN14, CAPN2, CAPZA1, CAPZA2, CARD10, CARD19, CASP4, CCDC80, CCKBR, CCL13, CCL14, CCL2, CCL20, CCL21, CCL3, CCL4, CCL5, CCL7, CCN2, CCNC, CCND3, CCNYL1, CCR7, CCRL2, CCT2, CD300LB, CD47, CD48, CD55, CD58, CD59, CD63, CD70, CD74, CD80, CD82, CD86, CD93, CDA, CDC42SE1, CDCP1, CDH20, CDKN1A, CDO1, CDS2, CEP20, CERS2, CFAP210, CFAP263, CFL1, CFL2, CFP, CH25H, CHCHD1, CHMP4B, CHMP5, CHP1, CHRNA6, CIB4, CIDEC, CKAP2L, CKB, CLCF1, CLDN4, CLDND1, CLEC14A, CLEC5A, CLEC7A, CLIC1, CLIC2, CLIC4, CLIP4, CLN5, CNIH1, COL13A1, COLEC10, COPS7A, COPZ1, COQ7, CORO1A, CORO1B, COX18, COX7A2, COXFA4L3, CP, CPOX, CRACDL, CRELD2, CRIP2, CRLF3, CRYL1, CSF1, CSF2RA, CSF2RB, CSF3R, CSNK1A1, CSTB, CTNNAL1, CTNNB1, CTSB, CXCL10, CXCL14, CXCL8, CYCS, CYLD, CYP27B1, CYP51A1, CYSLTR2, CYSTM1, CYYR1, DAD1, DAPK3, DAPP1, DAW1, DCLK1, DCTN6, DDX39A, DEPP1, DERL1, DGKD, DGKG, DIMT1, DIPK2B, DLL4, DMP1, DNAAF2, DNAH17, DNAJB9, DNAJC15, DNAJC25, DNAJC3, DNASE1L3, DOC2B, DOCK4, DPP3, DPYS, DRAM1, DUSP11, DUSP18, DUSP6, E2F3, ECSCR, EFHD2, EIF2B1, EIF2S2, EIF3J, EIF4A1, EIF4E, EIF4EBP1, EIF4G2, EIF5B, ELK3, ELOC, ELOVL1, ELOVL7, EML6, ENOPH1, ENSA, ENTREP1, ENY2, EPHA2, ERC2, EREG, ERG, ERGIC1, ERP27, ESRRA, ETHE1, EVA1A, EVA1C, EXOC3L1, EXOC6, EXOSC4, EXT1, F2R, FAM110A, FAM110D, FAM167B, FAM174A, FAM177A1, FAM20B, FANK1, FAP, FAR2, FBP1, FCAR, FEZF2, FFAR2, FGF18, FGL1, FGL2, FHOD3, FITM2, FKBP11, FLT1, FLVCR2, FOSL1, FOXF1, FSTL3, FXYD5, FZD6, G3BP1, GALNT1, GALNT18, GALNT3, GALNT5, GBP5, GCH1, GDAP1L1, GFI1, GFOD2, GFRA1, GHITM, GHR, GINM1, GLUL, GMFG, GMPPB, GNAI3, GNG11, GNGT2, GPN3, GPR137B, GPR3, GPR34, GPR55, GPR65, GPRC5A, GPSM2, GRAMD1A, GRAMD2B, GRIN2C, GRPEL1, GSPT1, GZMB, HAO1, HAO2, HAPLN3, HARS1, HAVCR1, HBEGF, HCLS1, HDAC3, HDGF, HHEX, HIKESHI, HK2, HMGA1, HNRNPH2, HPCAL1, HPCAL4, HR, HRH2, HSD17B12, HSD3B7, HSPA5, HYAL2, IARS2, ICAM1, ICAM5, IDH2, IER3, IFRD1, IGSF6, IKBIP, IL10RA, IL18R1, IL19, IL1B, IL1R2, IL1RN, IL23A, IL2RG, IL33, IL33R, IL36G, IL37, IL3RA, ILK, INPP5D, INSIG1, INSIG2, ITGA2, ITGA5, ITGAE, ITGAM, ITGB1, ITIH4, ITPA, ITPKC, ITPR3, ITPRIPL1, JAM2, JPH1, KCNC4, KCNE3, KCNJ2, KCNK3, KCTD10, KIFC3, KITLG, KLK1, KRT17, LAMC2, LAMTOR3, LAP3, LARGE1, LBH, LCLAT1, LCP1, LCP2, LETM1, LIF, LIMA1, LIMK1, LIMS1, LIMS2, LMBRD1, LMCD1, LMO2, LNPK, LPAR6, LRG1, LRRC25, LRRC59, LRRC8C, LSM6, LST1, LTB4R, LUZP2, LY6E, LYN, LYPLA1, LYVE1, LYZ, MAGEB18, MAL2, MALL, MAMLD1, MAN1A1, MANBAL, MANF, MAP1B, MAP2K3, MAPKAPK3, MAPRE1, MAPRE3, MARCHF9, MCAM, MCEMP1, MCFD2, MCL1, ME2, MECOM, MED10, MEFV, MEMO1, METTL1, METTL25B, MGAT2, MICAL2, MICOS10, MKLN1, MLLT11, MMP1, MMP12, MMRN2, MRAP, MRAS, MRC1, MRPL17, MRPL42, MRPL47, MRPS31, MRPS6, MS4A7, MSN, MSTO1, MT-ND2, MTHFD1L, MVD, MYCT1, MYL12A, MYLK, MYO1C, MYO1E, MYO3A, MYOF, MZT1, NAA10, NABP1, NANS, NAPG, NARS1, NCF2, NCF4, NCR3LG1, NDFIP2, NDRG1, NDUFA2, NDUFAF2, NDUFB5, NDUFB6, NEK6, NFKBIB, NHP2, NIFK, NIP7, NIPA2, NIPAL2, NIPAL4, NKX2-5, NLRP1, NMI, NOCT, NOPCHAP1, NOS3, NPAS4, NPL, NRIP3, NT5DC1, NUDT9, NUP210, NXN, NXPH3, ODC1, OLR1, OSM, OSMR, OSTF1, P2RY12, P2RY13, P2RY2, P4HA3, PALMD, PAQR5, PARVG, PCDH17, PCSK7, PDCD10, PDCL3, PDE4B, PDE4D, PDE6H, PDGFA, PDLIM4, PDLIM5, PDRG1, PEA15, PECAM1, PFKFB2, PFKFB3, PFKP, PFN1, PGPEP1, PHC2, PHLDA1, PIK3CB, PIP, PIP5K1B, PITRM1, PKIB, PKIG, PKP2, PLA2G4E, PLA2G7, PLAC1, PLAU, PLAUR, PLEK, PLK3, PLOD3, PMEPA1, PMPCA, PNP, PNPLA2, POLR3D, POU2F2, PPA1, PPID, PPIF, PPM1H, PPP1R1A, PPP1R8, PRDX6, PRELID1, PRMT1, PROCR, PRRC1, PRSS23, PRSS56, PRSS57, PSMA5, PSMB3, PSMB6, PSMC4, PSMD12, PSMD14, PSMD2, PSMD6, PTGER2, PTGES, PTP4A1, PTPN12, PTPN22, PTPRN, PVR, QRFP, QSOX1, RAB13, RAB1A, RAB20, RAB7B, RAC2, RAD1, RALB, RAMAC, RAMP3, RANBP1, RAP1B, RAP2A, RAPGEF4, RARRES2, RASGEF1A, RASGRP3, RASL10B, RBM18, RBM8A, RCAN1, REEP1, REEP3, RELA, RELB, RELT, REM2, RFLNB, RGCC, RGL2, RGS18, RHBDL3, RHEB, RHOC, RHOD, RIPK2, RND1, RNF121, RNF144B, ROMO1, RPL22L1, RRAS2, RRM2, RYR1, S100A11, S100A2, S100A9, S100P, S1PR1, SACS, SAMSN1, SANBR, SAR1B, SARNP, SASH3, SDC1, SDC4, SDF2L1, SEC11C, SEC13, SEC23B, SEC24D, SEC61B, SEC61G, SELENOS, SELL, SELP, SEMA3F, SEMA7A, SERINC1, SERINC2, SERINC3, SERPINA1, SERPINB10, SERPINB2, SERPINE1, SFXN3, SGMS1, SH2D5, SH3BP2, SHANK1, SHMT2, SIGIRR, SIN3B, SLA, SLAMF6, SLAMF9, SLC11A1, SLC16A12, SLC16A6, SLC17A9, SLC1A1, SLC1A4, SLC20A1, SLC25A13, SLC25A14, SLC25A16, SLC25A37, SLC25A43, SLC25A46, SLC25A5, SLC2A1, SLC30A1, SLC30A7, SLC31A1, SLC35B1, SLC35E4, SLC35F2, SLC35G2, SLC39A12, SLC39A14, SLC41A2, SLC46A2, SLC46A3, SLC4A10, SLC5A6, SLC66A1, SLC66A3, SLC6A12, SLC7A1, SLC7A5, SLC7A7, SLC8A3, SLC9A6, SLCO2A1, SLIRP, SMAD7, SMIM3, SMOX, SMPDL3A, SMTN, SNAP25, SNRPA1, SNRPF, SNX10, SNX25, SOD2, SORBS3, SPCS3, SPI1, SPINDOC, SPINK5, SPINT1, SPOP, SPRY1, SPRYD3, SPRYD7, SPTLC2, SPTSSA, SRC, SRGN, SRP54, SRPK3, ST6GALNAC4, ST6GALNAC5, STAC2, STAMBP, STIM1, STK38L, STX11, STX4, SWAP70, SYAP1, SYT12, SYT16, SYT6, SYT7, SYTL2, SYVN1, TAF9, TAFA4, TAGLN, TAGLN2, TAP1, TAPT1, TAX1BP3, TCF23, TCIRG1, TDRD6, TEAD4, TEK, TESPA1, TET3, TEX264, TF, TFAP2C, TGFBR2, TGM2, TGM3, THRB, TIAM2, TIGAR, TIGIT, TIMM17A, TIMP1, TJP2, TKT, TLL1, TLR4, TM4SF1, TM4SF18, TMBIM1, TMCO1, TMED5, TMEM106C, TMEM150B, TMEM150C, TMEM156, TMEM165, TMEM178A, TMEM208, TMEM214, TMEM230, TMEM26, TMEM63B, TMEM86A, TMOD1, TNC, TNFAIP3, TNFAIP6, TNFRSF12A, TNFRSF1A, TNFSF9, TNIK, TNIP3, TOMM40, TOR3A, TPI1, TPM1, TPM2, TPM4, TPST1, TRAPPC2, TRAPPC4, TRAPPC6B, TREM1, TRIB3, TRIM72, TRMT9B, TRNAU1AP, TSPAN13, TSPAN6, TTC9, TTLL7, TUBA1C, TUBB, TUBB3, TUBB6, TVP23B, TWF1, TXN, TXNDC9, TXNRD1, TYROBP, UAP1, UBE2A, UBE2D3, UBE2G1, UBE2N, UBE2V1, UBE2V2, UGGT2, UNC45B, UPK1B, USO1, USP12, USP14, VAMP7, VASH1, VASH2, VASP, VCL, VDR, VEGFC, VMP1, VPS37A, VPS45, VRK2, VWF, WARS1, WDR1, WDR46, WNT1, WNT7A, YOD1, YPEL5, YRDC, YWHAB, YWHAE, YWHAH, ZFYVE27, ZMPSTE24, ZNF593, ZPR1, ZSWIM4
Column: 12864_2017_4084_MOESM1_ESM.xlsx-2_DOWNREGULATED-Unnamed_1

Genes (820): A4GALT, ABHD1, ABHD2, ABHD8, ABI3, ABRACL, ABT1, ACER2, ACER3, ACKR1, ACKR2, ACOT12, ACSL3, ACSL4, ACSL5, ACTA1, ACTG1, ADA, ADAM15, ADAM8, ADAMTS1, ADAMTS5, ADAMTS9, ADCY4, ADGRE1, ADGRL4, ADIPOR1, ADM5, ADRM1, AGFG1, AGPAT5, AGR2, AHI1, AHR, AIF1, ALOX5AP, ALYREF, ANKRD1, ANKRD22, ANKRD34A, ANKRD46, ANKRD66, ANO2, ANOS1, ANXA5, AOPEP, AP1B1, APBB1IP, APLP1, APOLD1, APOOL, AQP6, AQP9, AREG, ARHGDIA, ARHGDIB, ARHGEF3, ARL15, ARMC6, ARMCX5, ARPC1B, ARPC2, ARPC3, ARPC5, ARPC5L, ASB9, ASCC2, ASNSD1, ASPHD1, ATG4D, ATP13A4, ATP1A1, ATP1B3, ATP5PF, ATP6V0B, ATP6V0C, ATP6V0D2, ATP6V1B2, ATP6V1C1, ATP8B1, B3GNT2, BABAM2, BACH1, BAG1, BAIAP2L1, BAK1, BATF3, BAZ1A, BCL11A, BCL2A1, BICDL1, BIK, BLOC1S6, BLTP3B, BTG3, BTK, BZW1, BZW2, C10orf90, C11orf87, C1orf162, C1orf21, C3orf52, C5AR2, C8G, CA12, CADM3, CALM2, CALML6, CAMK2D, CAPG, CAPN14, CAPN2, CAPZA1, CARD10, CARD19, CCDC80, CCKBR, CCL13, CCL14, CCN2, CCNC, CCND3, CCNYL1, CCR7, CCRL2, CCT2, CD300LB, CD47, CD48, CD55, CD58, CD59, CD63, CD70, CD74, CD82, CD93, CDA, CDCP1, CDO1, CDS2, CEP20, CERS2, CFAP210, CFAP263, CFL1, CFL2, CFP, CH25H, CHCHD1, CHMP4B, CHMP5, CHP1, CIB4, CIDEC, CKAP2L, CLCF1, CLDN4, CLDND1, CLEC14A, CLEC5A, CLEC7A, CLIC4, CLIP4, CNIH1, COL13A1, COLEC10, COPS7A, COPZ1, COQ7, CORO1A, CORO1B, COX18, COX7A2, COXFA4L3, CP, CPOX, CRACDL, CRELD2, CRIP2, CRLF3, CRYL1, CSF1, CSF2RA, CSF2RB, CSF3R, CSNK1A1, CSTB, CTNNAL1, CTSB, CXCL14, CYLD, CYP27B1, CYP51A1, CYSLTR2, CYSTM1, CYYR1, DAD1, DAPK3, DAPP1, DAW1, DCLK1, DCTN6, DDX39A, DEPP1, DERL1, DGKD, DGKG, DIMT1, DIPK2B, DLL4, DMP1, DNAAF2, DNAH17, DNAJB9, DNAJC15, DNAJC3, DNASE1L3, DOC2B, DOCK4, DPP3, DPYS, DRAM1, DUSP11, DUSP18, DUSP6, E2F3, EFHD2, EIF2B1, EIF2S2, EIF3J, EIF4E, EIF4EBP1, EIF4G2, EIF5B, ELK3, ELOC, ELOVL1, ELOVL7, EML6, ENOPH1, ENSA, ENTREP1, ENY2, EPHA2, ERC2, EREG, ERG, ERGIC1, ERP27, ESRRA, ETHE1, EVA1A, EVA1C, EXOC3L1, EXOSC4, EXT1, F2R, FAM110A, FAM110D, FAM167B, FAM174A, FAM177A1, FAM20B, FANK1, FAP, FAR2, FBP1, FCAR, FEZF2, FFAR2, FGF18, FGL1, FGL2, FHOD3, FITM2, FKBP11, FLT1, FLVCR2, FOSL1, FOXF1, FSTL3, FXYD5, FZD6, G3BP1, GALNT1, GALNT18, GALNT3, GALNT5, GBP5, GCH1, GDAP1L1, GFOD2, GFRA1, GHITM, GINM1, GMFG, GMPPB, GNAI3, GNG11, GPN3, GPR137B, GPR3, GPR34, GPR55, GPR65, GPRC5A, GPSM2, GRAMD1A, GRAMD2B, GRIN2C, GRPEL1, GSPT1, GZMB, HAO1, HAO2, HAPLN3, HARS1, HBEGF, HCLS1, HDAC3, HDGF, HHEX, HIKESHI, HK2, HNRNPH2, HPCAL1, HPCAL4, HSD17B12, HSD3B7, HSPA5, HYAL2, IARS2, ICAM5, IDH2, IER3, IFRD1, IGSF6, IKBIP, IL10RA, IL18R1, IL19, IL1R2, IL23A, IL33, IL33R, IL36G, IL37, IL3RA, ILK, INPP5D, INSIG1, INSIG2, ITGA2, ITGA5, ITGAE, ITGAM, ITGB1, ITIH4, ITPA, ITPKC, ITPR3, ITPRIPL1, JAM2, JPH1, KCNC4, KCNE3, KCNK3, KCTD10, KIFC3, KRT17, LAMTOR3, LAP3, LARGE1, LBH, LCLAT1, LCP1, LCP2, LETM1, LIF, LIMA1, LIMK1, LIMS1, LIMS2, LMBRD1, LMCD1, LMO2, LNPK, LPAR6, LRG1, LRRC25, LRRC59, LRRC8C, LSM6, LST1, LTB4R, LUZP2, LY6E, LYN, LYPLA1, LYVE1, LYZ, MAGEB18, MAL2, MALL, MAMLD1, MANBAL, MANF, MAP1B, MAP2K3, MAPKAPK3, MAPRE3, MARCHF9, MCAM, MCEMP1, MCFD2, ME2, MECOM, MED10, MEMO1, METTL1, METTL25B, MGAT2, MICAL2, MICOS10, MKLN1, MLLT11, MMP1, MMRN2, MRAP, MRAS, MRC1, MRPL17, MRPL42, MRPL47, MRPS31, MRPS6, MS4A7, MSN, MSTO1, MTHFD1L, MVD, MYCT1, MYL12A, MYLK, MYO1C, MYO1E, MYO3A, MYOF, MZT1, NAA10, NABP1, NANS, NAPG, NARS1, NCF4, NCR3LG1, NDFIP2, NDUFA2, NDUFAF2, NDUFB5, NEK6, NFKBIB, NHP2, NIFK, NIP7, NIPA2, NIPAL2, NIPAL4, NLRP1, NMI, NOCT, NOPCHAP1, NPAS4, NPL, NRIP3, NT5DC1, NUDT9, NUP210, NXN, NXPH3, ODC1, OLR1, OSM, OSMR, OSTF1, P2RY12, P2RY13, P4HA3, PALMD, PAQR5, PARVG, PCDH17, PCSK7, PDCD10, PDCL3, PDE4B, PDE4D, PDE6H, PDLIM4, PDLIM5, PDRG1, PEA15, PECAM1, PFKFB2, PFKFB3, PFKP, PFN1, PGPEP1, PHC2, PHLDA1, PIK3CB, PIP, PIP5K1B, PITRM1, PKIB, PKIG, PKP2, PLA2G4E, PLA2G7, PLAC1, PLAU, PLAUR, PLK3, PLOD3, PMEPA1, PMPCA, PNP, PNPLA2, POLR3D, POU2F2, PPA1, PPID, PPIF, PPM1H, PPP1R1A, PPP1R8, PRDX6, PRELID1, PRMT1, PROCR, PRRC1, PRSS23, PRSS56, PRSS57, PSMA5, PSMB6, PSMC4, PSMD12, PSMD14, PSMD2, PSMD6, PTP4A1, PTPN12, PTPN22, PTPRN, PVR, QRFP, QSOX1, RAB20, RAB7B, RAC2, RALB, RAMAC, RAMP3, RANBP1, RAP1B, RAP2A, RAPGEF4, RARRES2, RASGEF1A, RASGRP3, RASL10B, RBM18, RBM8A, RCAN1, REEP1, REEP3, RELA, RELB, RELT, REM2, RFLNB, RGCC, RGL2, RGS18, RHBDL3, RHEB, RHOC, RHOD, RIPK2, RND1, RNF121, RNF144B, ROMO1, RPL22L1, RRAS2, RRM2, RYR1, S100A11, S100A2, S100A9, S100P, S1PR1, SACS, SAMSN1, SANBR, SAR1B, SARNP, SASH3, SDC1, SDC4, SDF2L1, SEC13, SEC23B, SEC24D, SELL, SELP, SEMA3F, SEMA7A, SERINC1, SERINC2, SERINC3, SERPINA1, SERPINB10, SERPINB2, SFXN3, SGMS1, SH2D5, SH3BP2, SHANK1, SHMT2, SIGIRR, SIN3B, SLA, SLAMF6, SLAMF9, SLC16A12, SLC16A6, SLC17A9, SLC1A4, SLC20A1, SLC25A13, SLC25A16, SLC25A37, SLC25A43, SLC25A46, SLC25A5, SLC30A7, SLC31A1, SLC35B1, SLC35E4, SLC35F2, SLC35G2, SLC39A12, SLC39A14, SLC41A2, SLC46A3, SLC4A10, SLC5A6, SLC66A1, SLC66A3, SLC7A5, SLC7A7, SLC8A3, SLC9A6, SLIRP, SMAD7, SMIM3, SMOX, SMPDL3A, SMTN, SNAP25, SNRPA1, SNRPF, SNX10, SNX25, SOD2, SORBS3, SPI1, SPINDOC, SPINT1, SPOP, SPRY1, SPRYD3, SPRYD7, SPTLC2, SPTSSA, SRGN, SRPK3, ST6GALNAC4, ST6GALNAC5, STAC2, STAMBP, STIM1, STX11, STX4, SWAP70, SYAP1, SYT12, SYT16, SYT6, SYT7, SYTL2, SYVN1, TAF9, TAFA4, TAGLN, TAGLN2, TAP1, TAPT1, TAX1BP3, TCF23, TCIRG1, TDRD6, TEAD4, TEK, TESPA1, TET3, TEX264, TFAP2C, TGFBR2, TGM2, TGM3, THRB, TIAM2, TIGAR, TIGIT, TIMM17A, TIMP1, TKT, TLL1, TM4SF1, TM4SF18, TMBIM1, TMCO1, TMED5, TMEM106C, TMEM150B, TMEM150C, TMEM156, TMEM165, TMEM178A, TMEM208, TMEM214, TMEM230, TMEM26, TMEM63B, TMEM86A, TMOD1, TNC, TNFAIP3, TNFAIP6, TNFRSF12A, TNFRSF1A, TNFSF9, TNIK, TNIP3, TOMM40, TOR3A, TPM1, TPM2, TPM4, TPST1, TRAPPC4, TRAPPC6B, TRIB3, TRIM72, TRMT9B, TRNAU1AP, TSPAN13, TSPAN6, TTC9, TTLL7, TUBA1C, TUBB, TUBB3, TUBB6, TVP23B, TWF1, TXN, TXNDC9, TYROBP, UAP1, UBE2A, UBE2D3, UBE2G1, UBE2V2, UGGT2, UNC45B, UPK1B, USO1, USP12, USP14, VAMP7, VASH1, VASH2, VCL, VDR, VEGFC, VMP1, VPS37A, VPS45, VRK2, WARS1, WDR46, WNT1, WNT7A, YOD1, YPEL5, YRDC, YWHAB, YWHAE, YWHAH, ZFYVE27, ZMPSTE24, ZNF593, ZPR1, ZSWIM4
Column: 12864_2017_4084_MOESM1_ESM.xlsx-2_DOWNREGULATED-Unnamed_3

Paper: PMC5618722 (part 1 of 5)
